Paper: PMC12877922
Gene lists read by software from the paper's tables and supplementary files (Rummagene). Names were converted to human gene symbols, whatever the organism studied; row order is not kept.

Column: tlcr-15-01-17-supplementary.pdf-0-Unnamed_0
Genes (8): FAS ICA1 IL2RA MAGEH1 RTKN2 TNFRSF18 TNFRSF4 VDR

Column: tlcr-15-01-17-supplementary.pdf-0-Unnamed_1
Genes (10): ALOX5 DDX3Y LRMDA LRRK2 PIGR RASAL2 RPS4Y1 SFTPA2 USP9Y UTY

Column: tlcr-15-01-17-supplementary.pdf-0-Unnamed_3
Genes (5): KLRG1 LILRB1 MYOM2 S1PR5 SGCD

Column: tlcr-15-01-17-supplementary.pdf-0-Unnamed_4
Genes (9): CHN1 CXCL13 IDO1 IDO2 MYO1E NEBL PDE7B SRGAP3 TOX2

Column: tlcr-15-01-17-supplementary.pdf-0-Unnamed_5
Genes (10): AURKB BIRC5 CDCA3 CKAP2L DLGAP5 KIF18B KIFC1 MCM10 PBK SPC25
